Paper: PMC5238502
Source: Rummagene, which extracts columns of genes from supplementary tables. Genes are given as human symbols even where the study used another organism, and not in the table's order.

Column: srep40719-s2.xls-MatInspector_matches-Unnamed_1
Caption: Supplemental Table 1
Genes (9): AMFR, DERL1, NPLOC4, OS9, SVIP, SYVN1, UBE4B, UFD1, VCP
